Gene lists read by software from the paper's tables and supplementary files (Rummagene). Names were converted to human gene symbols, whatever the organism studied; row order is not kept.

Genes (20): ADCY2, B4GALT5, CACNA2D4, CEP350, CLASP1, CNTNAP2, DLG2, EPDR1, ETV5, EYA1, FTO, GATA3, GBA1, IGF2BP2, KCNT2, LHX1, MC4R, NCAM1, TCF7L2, TMEM175
Column: 40246_2025_718_MOESM1_ESM.xlsx-TableS2-Table_S2_List_of_example_gene-environment_interactions_in_NCDs; 40246_2025_718_MOESM2_ESM.xlsx-TableS1-Table_S1_List_of_example_gene-environment_interactions_in_NCDs; 40246_2025_718_MOESM3_ESM.docx-0-Genes

Paper: PMC11786457
